Paper: PMC3241659
Gene lists read by software from the paper's tables and supplementary files (Rummagene). Names were converted to human gene symbols, whatever the organism studied; row order is not kept.

Column: supp_gkr654_Tables_S3_S5_S6.xls-TableS3-Unnamed_0; supp_gkr654_Tables_S3_S5_S6.xls-TableS6-Unnamed_0
Caption: Supplementary Data
Genes (580): ABCA1, ABCB4, ABHD17C, ABHD6, ABHD8, ACSL1, ADA2, ADAM19, ADAM28, ADAMDEC1, ADCY9, ADGRG5, ADH5, ADORA3, ADPRS, ADRB2, AKIRIN1, ALDH9A1, ALOX5, AMY1A, AMY1B, AMY1C, ANGEL1, ANKRD10, ANO6, ANTXR2, APCDD1, ARHGAP24, ARHGAP25, ARHGDIB, ARHGEF16, ARHGEF2, ARL4A, ARL5A, ASAP2, ASB4, ASCL2, ASPSCR1, ATG9A, ATP6V0B, ATR, AXIN1, B3GNT8, BAG3, BAMBI, BARX1, BAZ2B, BCL2, BCL6, BHLHE22, BHLHE40, BLOC1S5, BMP2, BRPF3, BTBD7, BTD, C12orf43, C1orf74, C2CD5, C2orf69, CACNB4, CAMP, CAMTA1, CAPN12, CARD19, CBX2, CBX8, CCDC112, CCDC146, CCDC154, CCDC50, CCDC83, CCDC92, CCR1, CCT7, CD14, CD244, CD300A, CD93, CDC42EP4, CDIN1, CDK18, CDKN1A, CEBPA, CEBPB, CEBPD, CELF6, CFLAR, CHAC1, CHMP6, CHST12, CHST3, CHSY1, CHSY3, CITED4, CKAP2L, CLCN7, CLEC12B, CLEC3B, CLMN, CLNS1A, CMTM3, CNN3, CNTRL, COL15A1, COTL1, CPEB4, CPNE2, CRACR2B, CRISPLD1, CRISPLD2, CRYZL1, CSF2RA, CUL1, CX3CR1, CXCL6, CXCL8, CXCR3, CYP1B1, CYTH4, DBNL, DCTPP1, DDIT4, DDX20, DDX5, DENND1A, DENND6B, DEPP1, DEPTOR, DHRS13, DLX1, DMRT2, DMXL2, DNAJC25, DNASE2, DOLK, DONSON, DST, DTNA, DTWD1, DUSP10, DUSP14, DZIP1, EBF3, EFNB1, EHD1, EIF2S2, EIF3H, ELAPOR2, ELF4, ELFN2, ELL, ELL2, ENOX2, ENTPD7, EPHB1, EPN2, EPN3, EVL, EXOSC6, EXOSC7, F12, F3, FAM163A, FAM217B, FAM43A, FAM89B, FAR2, FBP1, FGD3, FGFRL1, FGR, FILIP1L, FIP1L1, FLOT2, FOXF1, FRAT1, FRMD4A, FUCA1, FXYD6, FYB1, FZD9, G0S2, GABRG2, GADD45B, GALM, GAS7, GCA, GCNT1, GDE1, GDF11, GFI1, GIMAP5, GJD3, GLA, GLIPR1, GLO1, GMPR, GNS, GOLGA5, GOLPH3, GPC2, GPER1, GPR146, GPR18, GPR84, GPRC5C, GRHL1, GRN, GRWD1, GSE1, GZF1, H2AC14, H2AZ2, HACD3, HBEGF, HDAC1, HLX, HMGCS1, HNRNPD, HPDL, HSF1, HSH2D, HYLS1, IFIH1, IFNGR2, IL17RA, IL1RN, IL27RA, INPP5F, INTS9, IPCEF1, IRAG2, IRAK1BP1, IRF1, IRF8, IRS1, ITGAM, ITGB5, ITM2C, ITPKA, ITPR1, ITSN1, JADE2, KCNF1, KCNK13, KCNK5, KCNN2, KCTD12, KIAA0319L, KIAA1143, KIF4A, KIT, KLF13, KLF2, KYAT3, L3MBTL3, LAG3, LAMB3, LAPTM5, LFNG, LGALS9, LGMN, LHX2, LILRA1, LILRA3, LIMA1, LMO3, LPAR1, LPGAT1, LRCH4, LRG1, LRP8, LRRC17, LRRC25, LRRC3B, LRRC49, LRRC8A, LRWD1, LTC4S, LY6E, MAD2L1BP, MAF, MAML1, MAP3K4, MAP3K7CL, MAP4K1, MAPKAPK2, MARCHF2, MARCHF3, MARCHF5, MARCKS, MCTP1, MED29, MED8, MIDEAS, MKKS, MMUT, MPO, MPP1, MS4A14, MS4A6A, MSL3, MUL1, MXD3, MYB, MYBPH, MYCBP, MYO9B, NAAA, NABP1, NACC2, NAMPT, NAP1L1, NAPRT, NAPSA, NAT14, NCAPH, NCF2, NCF4, NCOA4, NCOA7, NDRG1, NFATC2IP, NFE2, NFIC, NFKBIA, NHERF1, NINJ1, NLRP12, NMNAT2, NMNAT3, NOD2, NOP56, NPTX2, NRARP, NREP, NRIP1, NRROS, NRXN1, NSMCE3, NT5DC3, NTSR1, NUMA1, OCEL1, OLFM1, OLIG1, OLIG2, ONECUT2, OR5AS1, OSM, OSR2, OVOL2, OXCT2, P2RX4, P2RX7, P2RY2, P2RY8, P3H1, PAK1IP1, PAK2, PCBD1, PCBP1, PCDH7, PDGFC, PDGFRL, PDLIM1, PDPN, PDZD7, PFKFB4, PHACTR1, PHKA1, PIP4P1, PIP4P2, PIP5K1C, PITPNC1, PKDCC, PLAU, PLD4, PLEK, PLEKHG2, PLEKHG3, PLEKHO1, PLGRKT, PMP22, PNOC, PNPLA1, POLE4, POLR2D, POLR3H, POU2F1, POU4F2, PPIP5K1, PPP1R16B, PPP1R18, PPP1R1C, PPP1R27, PPP1R3D, PPP3CA, PRDM8, PREB, PRICKLE1, PRKCH, PRLR, PRMT9, PROK2, PRPF40B, PTAFR, PTGER4, PTK2, PTPRE, PUS7, PYCARD, RAB24, RAB27A, RAB3IL1, RAB3IP, RAB9A, RACGAP1, RAD51B, RALA, RAN, RASSF4, RBKS, RCSD1, RDH10, RELL2, RGN, RGS12, RHBDD3, RHEX, RHOBTB3, RHOC, RHOG, RND3, RNF144A, RNF214, ROBO3, ROBO4, ROPN1, RPAP2, RPL30, RPP40, RPS16, RPS18, RPS19, RTN4, RUNX2, RUNX3, RXFP1, SAMSN1, SAT1, SCIN, SCPEP1, SEC11A, SEL1L3, SEMA4B, SEMA4D, SEMA6B, SEPHS2, SEPTIN3, SETDB2, SFT2D1, SFXN4, SGIP1, SH3PXD2A, SHE, SIRT4, SKIDA1, SKP2, SLAIN1, SLC23A2, SLC25A20, SLC26A6, SLC27A1, SLC27A2, SLC27A3, SLC31A1, SLC31A2, SLC35B2, SLC35F2, SLC37A2, SLC43A2, SLC7A2, SLCO4C1, SLITRK5, SMIM3, SMPDL3A, SNRPE, SNX30, SP100, SPATA20, SPINK5, SPOUT1, SPR, SPRED2, SPSB1, ST3GAL1, STX11, SUB1, SULT1C4, SWAP70, SYT3, TBC1D13, TBC1D2, TBX15, TCEA3, TDRD10, TESPA1, TEX264, TFE3, TGFBR3, THBD, THBS4, THG1L, TIPE1, TLE1, TLE4, TM6SF2, TMC6, TMEM121B, TMEM243, TMEM37, TMOD1, TNFSF10, TNS3, TOB1, TOP2A, TP53RK, TPRN, TPT1, TRAF2, TRAF3IP3, TREM1, TRIM31, TRIM38, TRIM62, TSHZ1, TSHZ3, TSPAN18, TUSC1, TWIST1, TXNDC11, TXNDC5, TXNRD1, TYRO3, UBALD1, UHMK1, UQCRFS1, USP13, USP2, UST, VAMP5, VAV1, VCF2, VIT, VPS11, VPS26C, VPS37B, VPS4B, VRK3, VWA8, WDR4, WDR55, WDR73, WDR91, WDSUB1, WHR1, XAF1, ZC3HAV1, ZCCHC24, ZDHHC18, ZFAND5, ZFP36, ZMIZ1, ZMIZ2, ZNF416, ZNF589, ZNF641, ZSCAN31

Column: supp_gkr654_Tables_S3_S5_S6.xls-TableS3-Unnamed_1
Caption: Supplementary Data
Genes (584): ABCA1, ABCB4, ABHD17C, ABHD6, ABHD8, ACSL1, ADA2, ADAM19, ADAM28, ADAMDEC1, ADCY9, ADGRE5, ADGRG5, ADH5, ADPRS, ADRB2, AKIRIN1, ALDH9A1, ALOX5, AMY1A, AMY1B, AMY1C, ANGEL1, ANKRD10, ANO6, ANTXR2, APCDD1, ARHGAP24, ARHGAP25, ARHGDIB, ARHGEF16, ARHGEF2, ARL4A, ARL5A, ASAP2, ASB4, ASCL2, ASPSCR1, ATG9A, ATP6V0B, ATR, AXIN1, B3GNT8, BAG3, BAMBI, BARX1, BAZ2B, BCL2, BCL6, BHLHE22, BHLHE40, BLOC1S5, BMP2, BRPF3, BTBD7, BTD, C12orf43, C1orf74, C2CD5, C2orf69, CACNB4, CAMP, CAMTA1, CAPN12, CARD19, CBX2, CBX8, CCDC112, CCDC146, CCDC154, CCDC50, CCDC83, CCDC92, CCR1, CCT7, CD14, CD244, CD300A, CD93, CDC42EP4, CDIN1, CDK18, CDKN1A, CEBPA, CEBPB, CEBPD, CELF6, CFLAR, CHAC1, CHMP6, CHST12, CHST3, CHSY1, CHSY3, CITED4, CKAP2L, CLCN7, CLEC12A, CLEC3B, CLMN, CLNS1A, CMIP, CMTM3, CNN3, CNTRL, COL15A1, COTL1, CPEB4, CPNE2, CRACR2B, CRISPLD1, CRISPLD2, CRYZL1, CSF2RA, CUL1, CX3CR1, CXCL6, CXCL8, CXCR3, CYP1B1, CYTH4, DBNL, DCTPP1, DDIT4, DDX20, DDX5, DENND1A, DENND6B, DEPP1, DEPTOR, DHRS13, DLX1, DMRT2, DMXL2, DNAJC25, DNASE2, DOLK, DONSON, DST, DTNA, DTWD1, DUSP10, DZIP1, EBF3, EFL1, EFNB1, EHD1, EIF2S2, EIF3H, ELAPOR2, ELF4, ELFN2, ELL, ELL2, ENOX2, ENTPD7, EPHB1, EPN2, EPN3, EVL, EXOSC6, EXOSC7, F12, F3, FAM163A, FAM217B, FAM43A, FAM89B, FAR2, FBP1, FGD3, FGFRL1, FGR, FILIP1L, FIP1L1, FLOT2, FOXF1, FRAT1, FRMD4A, FUCA1, FXYD6, FYB1, FZD9, G0S2, GABRG2, GADD45B, GALM, GAS7, GCA, GCNT1, GDE1, GDF11, GFI1, GIMAP5, GJD3, GLA, GLIPR1, GLO1, GMPR, GNS, GOLGA5, GOLPH3, GPC2, GPER1, GPR146, GPR18, GPR84, GPRC5C, GRHL1, GRN, GRWD1, GSE1, GZF1, H2AZ2, HACD3, HBEGF, HDAC1, HLX, HMGCS1, HNRNPD, HPDL, HSF1, HSH2D, HYLS1, IFIH1, IFNGR2, IL17RA, IL1RN, IL27RA, INPP5F, INTS9, IPCEF1, IRAG2, IRAK1BP1, IRF1, IRF8, IRS1, ITGAM, ITGB5, ITM2C, ITPKA, ITPR1, ITSN1, JADE2, KCNF1, KCNK13, KCNK5, KCNN2, KCTD12, KIAA0319L, KIAA1143, KIF4A, KIT, KLF13, KLF2, KYAT3, L3MBTL3, LAG3, LAMB3, LAPTM5, LFNG, LGALS9, LGMN, LHX2, LILRA1, LIMA1, LMO3, LPAR1, LPGAT1, LRCH4, LRG1, LRP8, LRRC17, LRRC25, LRRC3B, LRRC49, LRRC8A, LRWD1, LTC4S, LY6E, MAD2L1BP, MAF, MAML1, MAP3K21, MAP3K4, MAP3K7CL, MAP4K1, MAPKAPK2, MARCHF2, MARCHF3, MARCHF5, MCTP1, MED29, MED8, MIDEAS, MKKS, MMUT, MPO, MPP1, MS4A14, MS4A6A, MSL3, MUL1, MXD3, MYB, MYBPH, MYCBP, MYO9B, NAA80, NAAA, NABP1, NACC2, NAMPT, NAP1L1, NAPRT, NAPSA, NAT14, NCAPH, NCF2, NCF4, NCOA7, NDRG1, NFATC2IP, NFE2, NFIC, NFKBIA, NHERF1, NIM1K, NINJ1, NLRP12, NMNAT2, NMNAT3, NOD2, NOP56, NPTX2, NRARP, NREP, NRIP1, NRROS, NRXN1, NSMCE3, NT5DC3, NTSR1, NUMA1, OCEL1, OLFM1, OLIG1, OLIG2, ONECUT2, OR5AS1, OSM, OSR2, OVOL2, OXCT2, P2RX4, P2RX7, P2RY2, P2RY8, P3H1, PAK1IP1, PAK2, PCBD1, PCBP1, PCDH7, PDGFC, PDGFRL, PDLIM1, PDPN, PDPR, PDZD7, PFKFB4, PHACTR1, PHKA1, PIP4P1, PIP4P2, PIP5K1C, PITPNC1, PKDCC, PLAU, PLD4, PLEK, PLEKHG2, PLEKHG3, PLEKHO1, PLGRKT, PMP22, PNOC, PNPLA1, POLE4, POLR2D, POLR3H, POU2F1, POU4F2, PPIP5K1, PPP1R16B, PPP1R18, PPP1R1C, PPP1R27, PPP1R3D, PPP3CA, PRDM8, PREB, PRICKLE1, PRKCH, PRLR, PRMT9, PROK2, PRPF40B, PTAFR, PTGER4, PTK2, PTPRE, PUS7, PYCARD, RAB24, RAB27A, RAB3IL1, RAB3IP, RAB9A, RACGAP1, RAD51B, RALA, RAN, RASSF4, RBKS, RCSD1, RDH10, RELL2, RGN, RGS12, RHBDD3, RHOBTB3, RHOC, RHOG, RND3, RNF144A, RNF214, ROBO3, ROBO4, ROPN1, RPAP2, RPL30, RPP40, RPS11, RPS16, RPS18, RPS19, RTN4, RUNX2, RUNX3, RXFP1, SAMSN1, SAP25, SAT1, SCIN, SCPEP1, SEC11A, SEL1L3, SEMA4B, SEMA4D, SEMA6B, SEPHS2, SEPTIN3, SETDB2, SFT2D1, SFXN4, SGIP1, SH3PXD2A, SHE, SIRT4, SKIDA1, SKP2, SLAIN1, SLC23A2, SLC25A20, SLC26A6, SLC27A1, SLC27A2, SLC27A3, SLC31A1, SLC31A2, SLC35B2, SLC35F2, SLC37A2, SLC43A2, SLC51A, SLC7A2, SLCO4C1, SLITRK5, SMPDL3A, SNRPE, SNX30, SP100, SPATA20, SPINK5, SPOUT1, SPR, SPRED2, SPSB1, ST3GAL1, STX11, SUB1, SULT1C4, SWAP70, SYT3, TBC1D13, TBC1D2, TBX15, TCEA3, TDRD10, TESPA1, TEX264, TFE3, TGFBR3, THBD, THBS4, THG1L, TIPE1, TLE1, TLE4, TM6SF2, TMC6, TMEM121B, TMEM243, TMEM37, TMIGD3, TMOD1, TNFSF10, TNS3, TOB1, TOP2A, TP53RK, TPRN, TPT1, TRAF2, TRAF3IP3, TREM1, TRIM31, TRIM38, TRIM62, TSHZ1, TSHZ3, TSPAN18, TUSC1, TWIST1, TXNDC11, TXNDC5, TXNRD1, TYRO3, UBALD1, UHMK1, UQCRFS1, USP13, USP2, UST, VAMP5, VAV1, VCF2, VIT, VPS11, VPS26C, VPS37B, VPS4B, VRK3, VWA8, WDR4, WDR55, WDR73, WDR91, WDSUB1, WHR1, XAF1, ZC3HAV1, ZCCHC24, ZDHHC18, ZFAND5, ZFP36, ZMIZ1, ZMIZ2, ZNF416, ZNF589, ZNF641, ZSCAN26, ZSCAN31
